Paper: PMC9298265
Gene lists read by software from the paper's tables and supplementary files (Rummagene). Names were converted to human gene symbols, whatever the organism studied; row order is not kept.

Column: ICS-43-662.nxml--Gene_symbol
Caption: (keratinocyte cornification), retinoid metabolism and collagen degrading MMPs were identified as shown in Table **3**  Gene expression after treatment with water vs. Linefade assessed using Transcriptome Analysis Console 4.0.2.15 under filter criterion of fold change >1.5 or <−1.5 and p‐value <0.05LCE1DLCE1FLCE1ALCE1BLCE1CLCE2DLCE5AS100A7AS100A7S100A12SPRR3SPRR2GCRNNKPRPMMP3MMP1MMP14CRABP1RDH13DHRS3; MIR6730ALDH1A3RARBPALMAPOERDH11AKR1C1
Genes (25): AKR1C1, ALDH1A3, APOE, CRABP1, CRNN, KPRP, LCE1A, LCE1B, LCE1C, LCE1D, LCE1F, LCE2D, LCE5A, MMP1, MMP14, MMP3, PALM, RARB, RDH11, RDH13, S100A12, S100A7, S100A7A, SPRR2G, SPRR3
